Paper: PMC10700545
Gene lists read by software from the paper's tables and supplementary files (Rummagene). Names were converted to human gene symbols, whatever the organism studied; row order is not kept.

Column: 41467_2023_43767_MOESM6_ESM.xlsx-S10_SNP_ABC_cS2G-Gene_network; 41467_2023_43767_MOESM4_ESM.xlsx-S10_SNP_ABC_cS2G-Gene_network
Caption: Source Data**
Genes (24): KRT18 TEX36 KRT8 STOM MFN2 CASZ1 MRPL14 MIIP C5 TMEM63B CRTC2 EDRF1 LARP4B FAM120B MYC GTPBP4 ANKLE1 TARDBP RPS27 MMP21 CTBP2 SEC11C ID2 DLL1

Column: 41467_2023_43767_MOESM6_ESM.xlsx-S10_SNP_ABC_cS2G-diffexpr_TF_gepia_gepia; 41467_2023_43767_MOESM6_ESM.xlsx-S10_SNP_ABC_cS2G-diffexpr_TF_gepia_lncap_lhsar; 41467_2023_43767_MOESM4_ESM.xlsx-S10_SNP_ABC_cS2G-diffexpr_TF_gepia_gepia; 41467_2023_43767_MOESM4_ESM.xlsx-S10_SNP_ABC_cS2G-diffexpr_TF_gepia_lncap_lhsar
Caption: Source Data**
Genes (7): NR2F1 SNAI2 MZF1 MAZ FOXA1 FOSL2 HOXB13

Column: 41467_2023_43767_MOESM6_ESM.xlsx-S10_SNP_ABC_cS2G-diffexpr_TF_lncap_lhsar_gepia; 41467_2023_43767_MOESM6_ESM.xlsx-S10_SNP_ABC_cS2G-diffexpr_TF_lncap_lhsar_lncap_lhsar; 41467_2023_43767_MOESM4_ESM.xlsx-S10_SNP_ABC_cS2G-diffexpr_TF_lncap_lhsar_gepia; 41467_2023_43767_MOESM4_ESM.xlsx-S10_SNP_ABC_cS2G-diffexpr_TF_lncap_lhsar_lncap_lhsar
Caption: Source Data**
Genes (15): GLI3 SNAI2 PLAG1 STAT1 MXI1 EGR1 MAZ FOXA1 ETV1 IRF1 ETV5 TFAP2A HOXB13 RFX5 FOSL2

Column: 41467_2023_43767_MOESM4_ESM.xlsx-S_Data_2_nodes-Gene_name
Caption: In this work, we used 24,547 E-P contacts (30,4**1**)  Supplementary Data 1–12
Genes (885): NR2C2 PABPN1 ZNF410 UXT NCOA3 ESRRA MAZ NSD1 NFYB BTRC WDR5 PRDX6 UBE2I FOXJ2 YAF2 EED ITCH STIP1 YAP1 E2F6 MED31 TBX6 U2AF2 CCT5 PCNA PCBP1 CHD4 GATA1 MAPK1 TEAD1 UTP23 RREB1 CDC25A KAT7 NLK MORF4L1 PSMA4 NCOA4 MAD2L2 XPO1 BCL3 PHB2 SNRNP200 CDK2 KAT5 ATF1 USP22 TUBB SMARCA4 PBX2 PSEN1 NFATC2 SCAND1 MAPK7 BYSL ZBTB14 PELP1 LCOR PCGF2 FOXK1 APP ZBTB18 TSC22D3 PSMD11 ZBTB7B TRIM24 TRIM26 APPL1 HDAC1 STAT3 CCND1 BRD7 RORA ZBED1 NFKBIB CHD3 TRIM23 SIRT1 SNAI1 NR3C1 SNRNP70 XRCC6 MYC HES1 PRKAB2 MAGED1 RBM39 ACTL6A RNPS1 NR1H2 MAP2K1 CDK5 FZR1 CLOCK KDM5A MAPKAPK3 GADD45GIP1 KLF9 HDAC2 TEAD3 ATXN1 KDM1A RPL11 ENO1 CDKN1A NMI FOXO4 XBP1 RPL30 BRMS1 CALCOCO2 RELB RFX3 H2AX DNMT3A PLAG1 APLP2 PTK2 KLF11 MED6 CBX5 ADNP BAG5 NCBP1 SNAI2 TOPORS ELAC2 PRKCD WWP1 TFDP2 BIRC3 HOXC4 FOXA1 STK40 NACC1 EIF3A EHMT2 KIF2C CHUK NONO PSMA5 YWHAB PPM1G HSPA8 E2F3 CSE1L CALM1 HDAC4 POU2F2 HSPA5 NOL9 SRRM2 JUNB TOLLIP RECQL5 ELK4 ZNF143 MAF PHF1 LDB1 OVOL1 NIN GLRX3 SPOP MAX FANCL FXR2 TRIP12 RXRA SOX13 TRIP4 SPDEF HIC2 XRCC5 SOX9 TGIF1 CSNK2B PRDM10 NAA10 MEF2A ARIH2 ZMIZ1 TRIM21 EZH2 GSK3B ZNF449 XIAP NR4A2 LEF1 TLE5 KMT2C BIN1 PCGF6 ZBTB7A BAG1 BCL11B BACH2 KDM5B ETV4 RING1 SMURF1 ATP5PO MYD88 TRAF6 MEF2C MORF4L2 PNMA1 YBX1 HOXB5 RFX1 CTNNB1 TXN ATF6 VRK1 CREM EGR1 PARP1 CDK6 COMMD4 SRC CCNA2 JMJD1C PIAS1 MACROH2A1 TEAD2 SUZ12 BHLHE40 TRRAP NEK6 SRPK1 L3MBTL1 CGGBP1 MNAT1 STAT5B SORBS3 CUL2 ELF4 RECQL SRF MSH3 E2F1 CDK7 SMURF2 DDB1 SMARCA2 HDAC7 USP28 NCOA6 ARNT HIPK2 KLF3 HUWE1 PPP3CB NKX3-1 NCOA1 DNMT1 HOXA7 CHAF1A PHB1 SMARCA1 BCL6 APEX1 CDKN1B GATA6 NRBF2 L3MBTL3 ATF3 ORC4 ETV3 RCHY1 CREB3 MXI1 ELK3 EPC1 PML SP2 ZNF460 MAPK10 CREBBP TADA3 FANCG VRK2 RUNX2 PKNOX1 PIAS3 PPARG SART3 DNAJA3 NRIP1 LHX6 DPF2 FOXO1 ZMYND11 SMARCD1 BANP DYNLL2 ZMAT2 NRF1 CYC1 MAFB GLI3 PSMD4 KLF4 POU5F1 ATF7IP TFIP11 EEF1A1 NR2C1 ATF4 RANBP9 GLIS2 GATA2 S100A4 KLF13 TXNL4B SDCBP EP300 MTOR CTCF ELF1 PSMC5 UCHL5 TFEB SPTBN1 PRDM4 DCAF7 TCEA2 ISG15 DAP3 PNRC2 PRMT1 ATAD2 NXT2 NFIA SF3B1 HDAC5 CDK8 SMARCA5 PRDM1 PRPF6 L3MBTL2 DPY30 HDAC3 PPARD IKBKE PTPN6 PBX3 PPP3CA ATR CHCHD2 MED23 ECSIT CHEK2 OAT SIRT6 NR2F6 RPS3 CCT4 SP4 SIX2 AHCY IRF5 SMARCB1 ZBTB33 PIK3R1 ETV1 HES6 TBK1 GRB2 MED25 NFKBIA COMMD8 IRF2BP1 STAT5A XRCC1 MEIS1 PIAS4 CTR9 PSMA1 HOXC10 PSIP1 PSMA3 RBPJ NFYC RBM48 ASAP3 THAP1 BIRC2 FOXP1 YEATS4 HOXC8 SOX4 DVL2 NCOA2 ZEB2 AURKA CDKN2C ARRB1 NFKB1 IKBKG FOXK2 HOXA10 SREBF1 SOX15 MRPL10 KLF2 KAT6A AKT1 STAT1 MED1 ERF NBN UBR5 IRF7 MEIS2 BLZF1 MGA DRAP1 GPS2 FOXN3 KEAP1 USP47 TP53BP2 SIN3A MAGOHB RBPMS TCF12 UBP1 ACTR5 KLF15 ETS1 CREB3L1 TLE4 HIF1A BHLHE41 HSPH1 KDM2A TOP2A NR4A1 EBF3 MTF1 HSF1 USF2 SRSF11 REST COMMD1 MAPKAPK2 FBXW11 KAT2A ZBTB16 ZNF281 ETV6 RUNX1T1 TCF4 STUB1 AKAP8L DDX6 RFX7 PRKAA2 MED14 TCF7L2 ELF3 SNCA RCC1 TXN2 RXRB MAD2L1BP SRPK2 HOXB9 IKBKB PTGES3 NUP205 SUMO1 CLU EEF1D ZNF688 MTA1 SHMT2 PIN1 TSG101 JUND PPP2CA NFYA ZNF148 HSP90B1 ACTN4 ZBTB26 SP1 PRKCZ DCTN1 PSME3 RUVBL2 NFATC1 SENP3 GTF3C1 MITF IRAK1 RPS6KA5 TLE1 ING4 MAPK8 CALR TFE3 PGR NR3C2 CRK POLR1A NR1H3 SMAD2 FUS LMNA MNT HSPA4L SIAH1 NFKB2 YY1 SKI BAZ1A ZNF451 NOTCH1 SETD7 IRF1 FKBP4 NCOR2 SLC2A1 MFAP1 TRIM28 EPM2AIP1 BPTF PNO1 TRIB3 ELF5 FOXP3 PSMD2 CITED2 COPS6 HSP90AB1 SMAD3 DROSHA ANXA1 SNW1 HCFC1 DDX5 NFE2L1 MBD1 CREB1 TOP2B BMAL1 MAPK14 TGFB1I1 ELK1 EGFR SMYD3 HDAC6 TOP1 UBTF MYBBP1A OTUB1 SET ESR2 CREB5 MECP2 NUCLEOLIN POLR2A SETDB1 COPS4 EIF5A DDIT3 TPI1 EHMT1 CDK9 NR2F2 PRKDC THAP11 ATM MEF2D CREBZF UBE2K IRF2 SQSTM1 SAP30 BCL2 CCND3 ACTB PPP1CA FOSL2 INTS3 MCM7 RPA2 JUN TRIP6 KPNA4 DBP ERCC3 PSMA7 APPBP2 MAFK TUBA1A PIAS2 TAF12 MLX GFI1 FOXP4 MLLT6 MSH2 TBX3 TBP NFATC4 UBE2Z SIN3B SATB2 CCNDBP1 FBXO11 NFIX LIG3 EBP E2F4 CCNG1 ZBTB10 RPS7 MBD2 YWHAZ RFX5 AIRIM HDAC9 FBXW7 FHL2 PRKAA1 TDG BACH1 CENPB HIF1AN PKM MAPK3 AR CCNK RELA CEBPA KMT2B TP73 UBA52 PTGER3 TCF7 PTEN COPS5 HMBOX1 FOS ATXN3 ZBTB17 NPM1 TAF1 TFCP2 THRB ZBTB7C RANGAP1 CHD8 CEBPB MAPK9 SMC3 CSNK1E CBL MYB CDK4 ZNF136 LDOC1 RB1 SMC1A SFN WWTR1 NR2F1 KHDRBS1 HIRA CCNH MTDH NFIC IRF2BP2 AXIN1 TRIB1 MDM4 GABPA SIX1 DAXX MDM2 HEY1 KLF5 EXOSC8 TP53 PPP2R1A CDC27 ZMYND8 TFAP4 POGZ HTT IRF9 EYA2 IPO4 SAP30L SKP2 RORC DDX3X COMMD6 BAP1 PBX1 ETS2 RBBP6 MUC1 UBE3A PPP1CC HMGB2 ARID4B SREBF2 MEN1 CARM1 HIPK3 ARL6IP4 PLK1 PAK1 BCOR EIF1AD VEZF1 EPAS1 BRD4 SMAD4 OGT SUFU SOX12 FLNA PHF8 USP11 RYBP SMAD5 KPNA2 FOXO3 ZSCAN32 NR2C2AP VDR SP100 KPNA3 ATF2 TFDP1 CDC73 GLIS3 CSNK2A1 FOXM1 TFAP2A SMARCE1 GTF3C3 TCF3 ANKRA2 COIL MSX1 EXOSC1 GTF3C5 CEBPD NFIL3 COPS2 ZNF24 KDM5C AGTRAP GMEB2 CDYL HSF2 ARID2 EFTUD2 TWIST1 OSR2 CUX1 TMF1 EIF4ENIF1 SERTAD1 FKBP5 NUP62 MAFG HSP90AA1 ZKSCAN5 NR1D2 TRIM27 FOXH1 SMAD1 RARA PATZ1 COP1 NCOR1 PAX9 CSNK1A1 ATP2A2 SAP130 CTBP1 TOX4 MZF1 SMAD7 MED13 FHL3 ZKSCAN1 RUNX1 JDP2 KLF10 DCAF6 NDUFAF3 PRDX1 KAT2B SMARCC1 SIRT7 AQP1 WDFY3 SNRPB2 SUV39H1 BRCA1 POU2F1 ZNF740 MED12 MAP3K7 RBM14 SMARCC2 CREB3L4 REL CEP70 USP10 CLK3 PPIG VHL ANKRD28 GTF2H1 MCRS1 CHTF18 NFATC3 WDR77 ZNF587 MED15 NFE2L2 HSPB1 RNF6 SFPQ LATS2 HINFP CEBPG IRF3 HOXB7 SP3 GAPDH NFIB NEDD9 ACLY EHF GNL3 PNKP MED17 ATF7 GTF2F1 HAT1 SOX10 EEF2 KLF6 CDC5L HMGA1 PDS5A ZBTB24 HOXB13 ZEB1 HOXA5 ANKRD17 RBL2 SPIB USP7 ETV5 POLR2L ZNF274 TFAP2C CDKN2A CTBP2 GTF2I ABL1 HIC1 ZHX1 PDGFRB WHR1 EAF1 DHX9 MAFF PPP1CB TRIM33 LRIF1 RUVBL1 ARNT2 IRF6

Column: 41467_2023_43767_MOESM4_ESM.xlsx-S8_intermed_protein_importance-all_genes
Caption: In this work, we used 24,547 E-P contacts (30,4**1**)  Supplementary Data 1–12
Genes (751): PKM GTF3C1 SMARCC2 ATF4 KLF5 ZBTB33 AXIN1 SUFU BIRC3 CTBP1 SERTAD1 EIF5A MAPKAPK2 NCOR2 MAFB TAF12 WDR5 MED17 CDKN2A MEIS1 CDC25A H2AX MLLT6 STIP1 SMARCA5 SAP30 SMURF1 KDM5C CSNK1E RARA HSF1 USF2 XBP1 NRIP1 ATR NUCLEOLIN ADNP SETDB1 CHAF1A OTUB1 RUVBL1 HSPB1 FZR1 RYBP ZSCAN32 PATZ1 HOXB9 COPS5 NR2F6 LRIF1 RPA2 ATF1 NPM1 XIAP PDGFRB KPNA2 MED14 WDFY3 ZMAT2 ARID4B WWP1 BTRC SMAD7 BRD7 ACLY HCFC1 RELA FOXK2 USP47 EEF1A1 GPS2 E2F4 SRPK1 TRIM28 SMARCA4 CHEK2 SDCBP TFAP4 ORC4 JUNB CHUK TP73 VHL MORF4L2 XRCC5 SF3B1 MAPK10 DDX6 EBP MAD2L1BP SFN NRBF2 ZNF281 PPP2R1A NR4A1 ATF7 PPP2CA IRAK1 SCAND1 MAX FUS IKBKB LEF1 MAF PABPN1 CHD8 EEF2 APEX1 PSMD11 L3MBTL3 MYB TFDP1 ETS1 GAPDH KMT2C PCBP1 ZNF451 HDAC7 GTF3C5 RNPS1 TRIB3 TRIM24 AURKA SNRNP70 EHMT2 SRC CSE1L PRDX6 TMF1 S100A4 BRCA1 BAP1 MAPK3 MAGED1 RANGAP1 NUP62 ANXA1 EHMT1 LCOR YWHAB BACH1 UBE2Z HMGA1 FOXP3 RPS3 VRK1 SLC2A1 RB1 RPS6KA5 CREB1 NCOA2 PSMC5 ESR2 TRIP6 CEBPD ZMYND11 POLR1A KDM2A NEDD9 HIRA CDK8 HSPA5 JMJD1C COPS2 POU2F1 ABL1 EP300 PCNA ACTN4 CCT5 SMC3 PPP1CA HSPH1 BRD4 HAT1 RNF6 BHLHE40 PSMA4 STAT5A GTF2I HMGB2 VDR IRF2BP1 PSMA3 PRKCZ NLK HEY1 MITF CLK3 XRCC6 IRF2BP2 CTNNB1 CCNA2 IRF5 PSEN1 GSK3B STK40 NFATC4 TRRAP NR1H2 SMURF2 PSMD2 MAPK14 SKI SPTBN1 SIRT7 TRIM21 UBP1 BIRC2 TRIM33 NR2C2AP SMARCA1 DCTN1 DAP3 TLE4 BHLHE41 IKBKG UBTF ASAP3 ZBTB7C CRK HIC1 NONO RCHY1 DVL2 RXRA PSMA7 TFIP11 REL STAT5B EFTUD2 APPBP2 SP1 NFE2L2 USP22 HDAC1 CLOCK VRK2 CLU SNCA L3MBTL1 AKAP8L SAP130 RPL30 NCOA6 BANP HSP90AB1 EPM2AIP1 PIAS1 MUC1 ARID2 NR1H3 EIF3A COMMD8 TP53 SREBF1 EXOSC1 MEF2D EPC1 ZHX1 TOPORS CSNK1A1 GTF3C3 PDS5A COIL ATM MAPK9 EZH2 PRKAA2 CBL SHMT2 PELP1 NRF1 GTF2H1 TRIP4 CEBPA DDX3X SIRT1 TCEA2 PML SAP30L YEATS4 NCOA4 ELF3 UBE2K ITCH SNRNP200 MCM7 CUL2 CDC5L ARNT SUZ12 MDM2 LATS2 BMAL1 EIF1AD CDK2 SETD7 KHDRBS1 EYA2 GTF2F1 ELF1 PIN1 PTGER3 HIF1AN TAF1 SMYD3 BCL2 KAT2A NFKBIA MYD88 CALR USP7 ZNF587 STUB1 XRCC1 YBX1 PPP3CA PRKCD ZBTB17 SOX9 MORF4L1 SIAH1 EEF1D PIK3R1 NFKB1 FOXO3 PPP3CB ANKRD17 SRPK2 TOLLIP FHL3 FKBP4 PSMA5 PAK1 ENO1 TOP2B AQP1 ATP2A2 BAZ1A KAT2B E2F3 RBPMS TRIM27 TCF4 DNMT3A ACTR5 FOXM1 APP DYNLL2 FBXO11 CDC27 AR PSMD4 SART3 NCOA3 ZBTB24 E2F1 EXOSC8 FHL2 FOS FOXP4 TRIM26 MAGOHB EAF1 SFPQ ARNT2 PHB1 EIF4ENIF1 PRDM10 NOL9 UBR5 TRIB1 RCC1 TOP1 HSPA4L EPAS1 SKP2 FOXO4 UTP23 HUWE1 SMARCC1 JUN USP11 MEN1 HSP90B1 PTPN6 UBA52 PRDX1 RECQL5 BCL11B TPI1 STAT3 KDM5B NR2C2 NACC1 SRRM2 POLR2L TWIST1 NFYA WDR77 FBXW11 TFAP2C NSD1 USP28 RBM39 NFIA HIF1A COMMD4 MEF2C CHD3 CDYL NFKBIB CALM1 MAFG MAPK8 CEP70 FOXJ2 ZMIZ1 SRSF11 PNRC2 DRAP1 TADA3 TLE5 MAFK MACROH2A1 MED15 MRPL10 MED13 PPARD SP100 ECSIT HDAC3 PLK1 SQSTM1 BCL6 ZNF688 PPP1CC PCGF2 CREBZF PHB2 ISG15 NFATC2 CREBBP CALCOCO2 CSNK2A1 MAPK7 MNAT1 PRKAB2 TOX4 TCF3 ZBTB10 EED LDOC1 CDKN1A MTOR APLP2 ATF6 BCOR CBX5 CHCHD2 SMAD2 SMAD3 PNKP PNMA1 NFIC DHX9 NEK6 CDK5 FBXW7 DROSHA WWTR1 PTGES3 POGZ TFCP2 CARM1 RBM14 HES1 PRMT1 NR2F1 ETS2 NAA10 HSPA8 MNT ATXN3 DPY30 CGGBP1 RBL2 BPTF SMARCB1 MYBBP1A DNAJA3 PIAS4 AIRIM SP4 TFE3 ATXN1 NFYC KIF2C HDAC9 ZBTB16 PRKAA1 RBM48 PHF1 COMMD1 AGTRAP TP53BP2 FOSL2 RECQL OAT EGFR MYC OGT TRIM23 MFAP1 TRAF6 LIG3 KAT6A PSME3 NXT2 SMARCA2 NFIX HDAC6 ZMYND8 MECP2 PTEN SRF CREM MAPKAPK3 NFIB AHCY TFEB PIAS2 NCOR1 TCF12 CCNH SET PGR DDX5 PCGF6 MAD2L2 IKBKE PARP1 FOXO1 MTA1 SPOP CUX1 BAG1 RPS7 NCOA1 HSP90AA1 DNMT1 CCND1 MCRS1 COPS4 MAP2K1 RANBP9 ACTL6A GNL3 BCL3 KMT2B CHD4 MED1 MED6 PPM1G MEF2A KPNA3 ANKRD28 TBP SATB2 CYC1 NCBP1 DCAF6 HTT DPF2 TOP2A TCF7L2 CCND3 KEAP1 TSC22D3 RING1 GRB2 CITED2 RBPJ ERCC3 PBX1 SENP3 CREB5 SNW1 PHF8 NFATC1 YY1 AKT1 UCHL5 HDAC4 PIAS3 CTBP2 CCT4 RUNX1T1 SNRPB2 TXN2 UBE3A DCAF7 GADD45GIP1 CDKN1B YWHAZ SIRT6 PRKDC YAP1 IRF7 TFAP2A BAG5 YAF2 WHR1 NFYB IPO4 TFDP2 NR2F2 COP1 RPL11 PPARG NFE2L1 CDK4 RUVBL2 TXN TXNL4B PKNOX1 MED25 L3MBTL2 SREBF2 ACTB SIN3B SMC1A NR3C1 PRPF6 PNO1 NBN JUND BRMS1 EGR1 INTS3 COMMD6 CDK7 FOXK1 KDM1A NOTCH1 SUMO1 SUV39H1 PSIP1 SMARCE1 MTDH GLRX3 DAXX HDAC5 JDP2 MED12 FANCG DDIT3 ARIH2 MAP3K7 KAT7 CEBPB ZBTB7A UBE2I TEAD1 COPS6 TUBB ATF7IP CDKN2C LDB1 CCNG1 ARRB1 SMAD1 TBK1 TSG101 MSH2 ATF3 CCNDBP1 NFKB2 PPP1CB XPO1 MDM4 DDB1 ATAD2 CTR9 FOXA1 KPNA4 PBX2 USP10 RBBP6 ATF2 FANCL E2F6 STAT1 TLE1 ZEB2 NIN HIPK2 MSH3 SMARCD1 FKBP5 SORBS3 FLNA RXRB KDM5A NDUFAF3 MAFF HDAC2 SMAD4 CCNK TGFB1I1 RUNX2 PTK2 TEAD2 CSNK2B CEBPG BLZF1 NUP205 RUNX1 U2AF2 FXR2 MAPK1 SIN3A ANKRA2 CDK9 BYSL ELAC2 KAT5 APPL1 CDK6 MED23 UXT CDC73 BIN1 TDG POLR2A MED31 TUBA1A LMNA ATP5PO CHTF18 PSMA1 PPIG MBD1 NMI HIPK3 MBD2 TRIP12 ING4 CREB3 ARL6IP4

Column: 41467_2023_43767_MOESM4_ESM.xlsx-S11_intermediates_withSNP-gene_w_SNP
Caption: In this work, we used 24,547 E-P contacts (30,4**1**)  Supplementary Data 1–12
Genes (26): CREB3L4 ERF AR CDKN2A TRIM26 SETDB1 POU2F2 MEIS1 TCF4 RFX7 NEDD9 PAX9 MDM4 ATM ANKRD17 CHEK2 CHD3 CDKN1B ZBTB7B CTBP2 USP28 MAP2K1 TCF7L2 BCL2 ARNT KDM2A

Column: 41467_2023_43767_MOESM4_ESM.xlsx-S11_intermediates_withSNP-EPIN_promoter_pval_pqtl_genesminp
Caption: In this work, we used 24,547 E-P contacts (30,4**1**)  Supplementary Data 1–12
Genes (33): NME1 GSR RNASET2 PSAP PHGDH RRM2 SPINT1 MANBA PRR16 SUB1 PDCD5 ALDH3A1 ALDH6A1 HOMER2 SDF2L1 STOM ERH RARRES1 WARS1 JAKMIP3 PKP2 SFN CBX1 ATP5PO SETMAR IGFBP2 DCTPP1 LAG3 NR1D2 TSN PRKAR1B COPE CAST
